Paper: PMC3561731
Source: Rummagene, which extracts columns of genes from supplementary tables. Genes are given as human symbols even where the study used another organism, and not in the table's order.

Column: v1.xml-Table_3-Locus
Genes (5): LIPG CETP LIPC LPL ABCA1
